Paper: PMC2638574
Source: Rummagene, which extracts columns of genes from supplementary tables. Genes are given as human symbols even where the study used another organism, and not in the table's order.

Column: ddn307_ddn307_Table4.xls-Sheet1-Unnamed_9
Caption: [Supplementary Data]
Genes (5): ATP2C2, CDH13, CNTNAP2, DPP6, ZNF92
